Source: Rummagene, which extracts columns of genes from supplementary tables. Genes are given as human symbols even where the study used another organism, and not in the table's order.

Genes (52): CD83, SYNGR1, OLFML3, CLEC7A, CD68, IL1B, BHLHE41, MEF2C, ITGAX, BHLHE40, CCL2, CTSA, GNAS, CD63, RAB5C, MERTK, TNF, APOE, MAFB, MEF2A, SPP1, RAB7A, P2RY13, LAMP1, CXXC5, LPL, GPR34, CTSB, CD9, LGMN, TREM2, HIF1A, TYROBP, LFNG, CST7, CSF1, P2RY12, CTSD, MAF, SPI1, NACA, CTSS, TFEB, ID2, FTH1, CX3CR1, TPP2, IL1A, JUNB, LAMP2, LGALS3, POU2F2
Column: 41380_2025_3073_MOESM7_ESM.xlsx-Supplemental_Table_3-Unnamed_1

Genes (1334): VTI1A, LCP1, ARHGAP1, PF4, STX4, CD300C, RGS10, MYH9, GLA, TP53I3, NMNAT1, SEPTIN8, PIK3IP1, ZBTB16, MYL11, PSTPIP2, THBD, S100A11, SCARF2, SERPINA11, GLRX, RABEP1, EPO, MORN4, ATOX1, MTHFD2, DXO, RIGI, SCAMP3, EFNB2, SPOCK1, KLF4, CD99, SELL, CADPS, CA2, TRIM25, GP2, CSH1, PBXIP1, MMP8, MCEE, SGSH, TEX101, SCN3A, CLEC10A, ECI2, REG3G, CD207, SELP, SUSD4, TOMM20, CCN3, NIT1, DBI, FXN, IL6ST, KIF1C, ZFYVE19, DRAXIN, CSRP3, CCL8, ST13, ASPSCR1, RNASE10, COMT, ARAF, NXPE4, ITIH4, CTSC, PLXDC2, IFNLR1, PPP2R5A, CLEC2L, KLK4, HLA-A, PDIA5, LRRC25, CSF2RA, ENPEP, CACYBP, FNDC1, MBL2, TINAGL1, TNFRSF10C, AHCY, ICAM2, ST6GAL1, HEPACAM2, UXS1, OGN, PAM, CFH, IFNAR1, CKMT1B, BCAT1, SNAPIN, ITIH3, PKD2, VASN, SEMA3G, S100A3, DDT, ATP1B2, FABP5, UPB1, CD300E, ASGR2, LAT2, CD101, PLAT, KIFBP, TBCB, TRIM21, CRYBB1, PPT1, NFKBIE, MIA, EDA2R, ATRAID, SNAP29, DNAJB2, IRAK4, RETN, SIGLEC6, TIMP1, FABP3, PPP1CC, PLTP, MEP1A, ARB2A, NELL2, DNAJB14, APOL1, USP28, ZP4, DTD1, SPINT1, CA14, PKD1, EPS8L2, SEMA4C, DCC, HK2, HNMT, NAMPT, SIGLEC5, NHERF1, APOD, PAGR1, PSMD9, NAGA, LACTB2, MITD1, ROBO1, CLSTN2, MILR1, FUT8, HSBP1, NHLRC3, DBNL, IQGAP2, HJV, BCAM, AHSP, CCL17, INPP5D, ELAC1, MPIG6B, ITGB2, COL15A1, THOP1, IL17RB, ACTN4, PTPN6, HMGCS1, NRCAM, SNX9, SNRPB2, BMPER, CCL3, IL10RB, ICAM3, MYBPC1, CSTB, FADD, LTBP2, PTRHD1, RECK, CAT, MNAT1, LYZL2, ATP5F1D, IMPACT, DEFB116, RBM19, LGALS3, CDC25A, ADM, TBCC, CD200R1, HARS1, TNFRSF9, ACY1, KIR2DL2, CXCL1, CCL14, TIGIT, IL34, PROCR, HMOX1, BIN2, KIRREL2, MB, CD55, SMNDC1, MPO, MLN, CXCL10, BLVRB, MAP2, DAG1, MSMB, DEFA1, APOBR, MMP1, PENK, BTD, ARHGEF10, SOD3, CEBPA, CEP152, CA11, TPMT, TWF2, CES1, ARHGEF1, TREML1, RRM2, TNF, MANSC4, CNPY2, PTPRM, SHMT1, SERPINA1, EPHB4, KIR3DL2, VEGFC, CPM, LILRB1, ATP6V1F, EIF4EBP1, FNTA, CRELD2, B4GAT1, C7, TBL1X, ERMAP, LRPAP1, CTSL, DNMBP, OGFR, TARS1, CCL18, MAMDC4, SPINK2, PLIN3, PON3, PPIF, BRDT, LAMA4, FURIN, BSG, MYCBP2, MAP2K6, MEGF9, CLINT1, SNX15, CTSZ, PEAR1, DLGAP5, LRRFIP1, RAB2B, SCARB2, NGRN, RANBP2, CCL4, PRKG1, AIFM1, IGFBP3, STX1B, EPN1, ASPN, CD48, SIGLEC1, CD63, PLXNB2, CGREF1, HTRA2, CD200, RPL14, DUOX2, COCH, DCTD, SIRPB1, VASP, CD3G, NUMB, PLA2G2A, APEX1, EGLN1, ADA2, ASAH1, QSOX1, ADAM9, MAD1L1, OPHN1, PLA2G4A, CRIM1, NAP1L4, SAMD9L, ARSB, FOLR3, DCTN2, TNFRSF14, NIT2, PPP1R12A, MTUS1, MMP10, OFD1, F12, NCR3LG1, FOXJ3, FEN1, SRC, ITIH1, VPS4B, IL1RN, FCAR, B2M, AMDHD2, GDF15, SCARF1, CHMP1A, PTGR1, BPIFB1, FDX1, TMSB10, PLCB2, MRC1, SOD1, UROD, REXO2, OPLAH, AK2, CRKL, ENO2, CXCL8, VAV3, DKK3, ARL2BP, TNFSF13B, DNAJC21, CEACAM21, SUMF2, TLR1, CST3, ERP29, WARS1, ART5, TREM2, LRTM1, HIP1R, FBLN2, KYAT1, SPACA5, ABRAXAS2, SCGB2A2, CD46, NEXN, AIF1, ERP44, FCN1, ADGRB3, JUN, TXNDC5, LILRA5, SLC16A1, ADA, LHPP, GMPR2, EIF4G1, PDE1C, HMBS, CCDC134, BTN2A1, TNFRSF1B, PPIB, OTOA, SULT1A1, EHBP1, CKB, ANPEP, CLSTN3, ITGB1BP1, SPON1, SELENOP, PDLIM5, RNASE4, NDRG1, CFD, PARK7, NID2, GPKOW, HCLS1, PAXX, EREG, DENR, TIMM8A, IL1RAP, NT5C, NRGN, GFER, PCDH1, GSR, CILP, ALCAM, ODAM, KIR2DL3, RBPMS2, VSIR, STX8, VSIG4, RBKS, FCER2, TNFSF13, AMPD3, TALDO1, DAPK2, LILRB4, IL6R, LGALS3BP, LONP1, ARHGEF5, LYPD1, UHRF2, IL6, WWP2, CDKN1A, KIAA0319, CLMP, TNFAIP2, CTHRC1, DNAJB1, RANBP1, QDPR, FAM3B, SRP14, B4GALT1, PPME1, IGLON5, ACP5, HLA-DRA, ITGA5, RNF5, CST6, OSCAR, RELT, DUT, ATF4, HPGDS, TP53BP1, RILPL2, TIE1, CALCOCO2, TLR3, GOLM2, RTBDN, GM2A, SHPK, CLTA, GCNT1, PPP3R1, CASP8, CLEC11A, SCPEP1, PTX3, SLAMF8, BRD2, TMPRSS15, VTA1, GADD45B, TMEM106A, MESD, C1RL, VTCN1, DDX39A, COL1A1, TPP1, TOR1AIP1, PSIP1, BLMH, MAN1A2, NARS1, CFI, EDN1, PLA2G7, ITGB7, SDHB, HRG, MEGF10, C1QL2, PDCD6, DDI2, PITHD1, GNAS, PSAP, DTX2, GADD45GIP1, SSB, SCRG1, KLK10, AKT2, FETUB, CD79B, SEPTIN7, ESPL1, APRT, GRHPR, CANT1, TREML2, CR1, IGFBPL1, CMC1, ATP6V1G1, NAAA, MMP12, TPR, C3, TIMP2, RARRES2, PGA4, SERPINA5, TPSD1, HYAL1, CCAR2, PRND, NRP1, TGM2, SIGLEC10, MNDA, SNED1, SERPINH1, UROS, PRKAR1A, MORC3, NSFL1C, APOE, IL18RAP, OSMR, MANF, PALM2AKAP2, LMNB2, KIT, ERVV-1, GUSB, NDUFS6, GP1BB, GLOD4, GALNT2, IGFBP2, CPVL, PTPRF, FGFR2, FUCA1, PROS1, SHISA5, OLR1, IGBP1, VSIG2, TGFBI, IGF2R, NAGPA, SAXO6, S100A4, DYNC1H1, MIF, BAIAP2, PGF, SATB1, TIMP3, KLKB1, GSN, BAX, PRCP, RNF43, IL2RG, IRAG2, CD58, VWA1, PAG1, COL18A1, SMS, ECHS1, CD33, COMMD1, TARM1, MAX, BECN1, TFRC, IZUMO1, SLIT2, STOML2, SEMA7A, SPON2, LILRA4, ALDH2, FKBP5, KIF20B, TIA1, IL1R1, NUDT15, TXNRD1, CCL22, NADK, FDX2, TNFRSF11A, MMUT, GLP1R, SIGLEC8, AGRN, MCAM, IFNGR1, GGH, ART3, BCL2, DTNB, SPINT3, SCRN1, TNIP1, CTSH, FKBP4, MYDGF, PRDX5, SUSD1, GCLM, FH, RCOR1, DSC2, COL9A1, PRSS22, NDST1, NOMO1, CLUL1, KIRREL1, IL18BP, ITGAM, MASP1, PTGDS, SKAP2, DPP7, C1QTNF1, UNC79, RIDA, MSR1, IL10RA, NUDC, MAN2B2, LILRA3, PTPN1, NOTCH1, MARS1, FKBP7, NRN1, CC2D1A, NECTIN2, PTPRB, ATP5IF1, STK11, BDNF, VPS28, STK4, FLT1, RP2, ZCCHC8, VWA5A, CTSB, PCNA, NCF2, ACOT13, IL1B, COL5A1, B3GNT7, VASH1, NELL1, TCTN3, GNPDA1, LHB, RBM17, CD93, FCGR3B, CTBS, CLEC5A, SERPINF2, SERPINI1, PFDN6, PARP1, ADCYAP1R1, A1BG, CD80, PDIA3, RHOC, PNMA2, CCL5, GALNT10, CEACAM20, CD276, PCDHB15, TRIM40, VIPR1, CHI3L1, CCL7, USP47, IRAK1, CALB1, EIF4G3, CASP3, ENPP2, LAMA1, CHRDL1, SWAP70, SETMAR, IFNGR2, EPGN, DGCR6, CX3CL1, DNLZ, CORO1A, C4BPB, GGACT, CDCP1, KRT18, TACSTD2, SLC28A1, FABP9, PM20D1, GLO1, BTN1A1, S100G, FGF19, HAVCR2, ZNRF4, DDR1, TRIM24, NMRK2, HDGFL2, FN1, LRTM2, FCN2, PLAUR, NID1, ARF6, S100A13, HNRNPUL1, DNAJB6, CFHR2, ADGRE1, STK24, SORT1, IL16, DNAJC9, AXL, CELSR2, IL4R, UBXN1, MYOM3, STX3, LAYN, SCG3, LMNB1, PILRA, TOP2B, LETM1, KYNU, CFP, ADGRE2, PTP4A3, MTSS2, TFPI, TAX1BP1, SART1, CCL24, GPNMB, ABL1, CD1C, C1orf56, ISM1, DPP4, WFIKKN2, GRPEL1, CLEC7A, RNF149, SIRPA, EZR, CTSD, DKK4, EHD3, HMOX2, DLK1, ADAM15, SCG2, NPR1, METAP2, CD163, COPE, ING1, TSPAN8, GHRL, GCHFR, DECR1, FYB1, OXT, GNPDA2, AP1G2, GPR158, CD2AP, KCNC4, OMG, PIGR, CCL20, CCL15, METAP1D, HSD17B14, CLEC4M, STEAP4, MYO9B, PILRB, PRUNE2, F11R, SIRT2, GLB1, LCN15, ACY3, TIMM10, AREG, ADAMTSL4, TNFSF14, DARS1, BAG4, ITGB1, PRDX1, GTPBP2, TJP3, CKAP4, FGFBP2, AARSD1, SERPINA4, CEBPB, LDLR, TCN1, GP6, SAT2, KCTD5, CDKL5, DTYMK, RELB, IDS, SIGLEC9, F7, BLNK, INPP1, TFPI2, ITPA, LGALS8, FUS, TEF, HRAS, ITIH5, HRC, RNASE3, CPB1, PGLYRP2, CD209, CEACAM16, NAGK, CFHR4, LTBR, CRADD, GYS1, BHLHE40, FABP4, MYL4, IL3RA, ATP1B3, CNTN3, CD300LF, RNASE6, PLAU, MOCS2, CRHR1, ACSL1, LGMN, SMOC1, C1QA, FAM3C, PDCD5, CST5, TBCA, DAPP1, NCAM2, BCL2L15, SERPINE1, ARSA, DFFA, MRPL24, APP, TPD52L2, SMPDL3A, CEMIP2, P4HB, HSPA1A, CPPED1, IKBKG, CDH1, PTPRC, CD84, MDK, SEL1L, ELAVL4, SH3BP1, SRPK2, CLEC3B, PSME1, FCER1A, EDF1, SERPINI2, IL18R1, LZTFL1, SERPIND1, TPK1, PRTN3, APLP1, OSM, GSTM4, RNASET2, NPTX2, CAMSAP1, CD40, CEACAM19, SF3B4, IL12B, LGALS9, NCAN, BOLA2, CRELD1, TNFRSF10B, JMJD1C, CNGB3, PFKFB2, NPY, ENO1, GPR101, CREG1, MYH7B, IDUA, PRSS27, BRAP, HSD17B3, CRISP3, IPCEF1, GET3, CENPF, PDLIM7, ZHX2, NTF3, CETN3, MAP2K1, CHCHD10, LBR, ADAM8, DPY30, ANXA2, SNCG, LCAT, PLA2G15, MCFD2, GCC1, CDH23, SNU13, KHK, MFAP3, QPCT, LAG3, SERPINB6, CYB5R2, CHIT1, SPINK5, GIPR, MFAP4, CDA, CWC15, CTRB1, PPCDC, CEP170, STIP1, CNPY4, REST, NT5C1A, TRIAP1, RCC1, PRDX2, TSLP, IL17RA, CD177, RBP2, AMOT, TDP1, EPB41L5, SERPINC1, UFD1, LRG1, PDIA2, APPL2, BABAM1, UBE2L6, EFEMP1, TTR, FAM13A, PRKAR2A, CDC37, COX5B, PGD, SPART, SUGP1, VMO1, TARBP2, FGF7, L3HYPDH, GABRA4, MRI1, CHGA, RBFOX3, BACC1, CCDC50, COX6B1, CD14, EEF1D, VNN2, KLRC1, TAB2, ITGB5, LEPR, RWDD1, YWHAQ, ANXA1, NCS1, RGMB, NXPH1, NFU1, TIPE2, ARMCX2, STX7, CIRBP, COQ7, CPB2, CASP7, HBZ, SCN3B, MAMDC2, ELOA, TNFSF12, FST, NFATC1, TJAP1, PKLR, TXLNA, ECM1, CRACR2A, ST8SIA1, SERPINB9, FCGR2A, HDGF, GP1BA, SIAE, NCAM1, NUDT5, ANG, GFRAL, CD300A, ACYP1, IL7R, DKK1, ADGRF5, IGSF3, BCL7A, TNFRSF1A, PVR, RSPO1, PPM1A, GNLY, EDDM3B, SERPING1, FAM3D, CSF1, NPC2, CTSS, CAPG, CSF1R, NPDC1, VCAM1, ATG16L1, PEPD, CCL2, DAB2, CCL16, PSME2, DNPEP, STAMBP, SFRP1, PAK4, ZNRD2, EPHA2, FIS1, ATXN3, PTPRZ1, CEP350, PXDNL, SYT1, APOA1, F2R, IFI30, CIT, SEMA4D, TIMD4, TNFRSF10A, CDC26, PADI2, ENTPD5, DMD, MLLT1, OLFM4, GBP6, PRC1, ADAM12, STC2, CD4, CYTL1, LPL, CD69, KLRK1, CYB5A, IL13RA1, AMIGO1, JPT2, CD248, UBQLN3, NOS2, RAD23B, DCTN1, COL3A1, NRXN3, MSRA, VEGFA, CST7, SERPINB1, SERPINF1, SLAMF7, PRSS8, MAVS, SCP2, GMFG, HNRNPK, TCOF1, ZNF75D, SHBG, PTPRK, CCL13, RGCC, BTN3A2, REG1A, PEBP1, CXCL16, EPHA4, SDCCAG8, APOH, LAIR1, LSM8, CA13, NUDT16, MATN2, APOC1, GOT1, MKI67, IGFBP6, SDK2, CELA2A, XIAP, CRLF1, CLPP, FRMD7, C2orf69, HPCAL1, GRN, RALY, TNC, HEXIM1, PTPRS, IMMT, TNFRSF11B, NUB1, RNASE1, C1QBP, SERPINB8, PSAPL1, MDH1, PDGFA, PRAP1, M6PR, CD3D, SLIRP, TXN, POLR2F, DNPH1, ABHD14B, PLPBP, GRIN2B, CD74, LCN2, GABARAP, LARP1, NME3, MAG, DDAH1, GPI, CD72, SOD2, PCBD1, CSPG4, WASHC3, GRIK2, BPIFA2, HBEGF, CTSV, TF, PPP1R2, NPL, HNF1A, TYMP, GPR15LG, CD83, EBAG9, LRRN1, FAM171A2, BRK1, SCLY, USP25, NECTIN4, TMEM25, DCTPP1, IMPG1, ACP6, CXCL3, ECHDC3, SYAP1, PPBP, AHNAK2, BSND, CCL23, LAMP1, SCRIB, SPINT2, SPARCL1, PMS1, RNF41, MMP9, ZP3, LYN, THTPA, LAMP2, ICAM1, FOLR2, IGFBP4, LGALS1, CPQ, IGFL4, DIABLO, AIDA, NPTX1, TCN2, IST1, IL18, FCRL6, IL19, HSPG2, TRAF2, CD244, CHMP6, LPCAT2, SDC4, SMPD1, FSTL1, PHYKPL, IFNW1, EFNA4, HHEX, PRDX3, THBS2, GIGYF2, CCN2, LYVE1, CD99L2, TADA3, DTX3, TNFRSF12A, SCN4B, SIGLEC7, CD164, CEACAM1, MMP13, LSP1, NOP56, CRYZL1, NPTXR, GAL, FAM20A, CYTH3, CIAPIN1, COL2A1, NBN, TGOLN2, VSNL1, PPM1F, SAA4, MPHOSPH8
Column: 41380_2025_3073_MOESM7_ESM.xlsx-Supplemental_Table_5-Unnamed_6

Paper: PMC12436154
